Paper: PMC2190696
Gene lists read by software from the paper's tables and supplementary files (Rummagene). Names were converted to human gene symbols, whatever the organism studied; row order is not kept.

Column: gkm921.nxml--Eukaryotes; gkm921.nxml--Unnamed_4
Caption: MutS homologs have been identified and designated as MSH1 (MutS Homolog 1) to MSH7 (**Table 1**)  Known and newly identified MutS and MutL homologsFungiMSH1MSH2MSH3MSH4MSH5MSH6MLH1MLH2MLH3MLH4 (PMS1)
Genes (7): MSH6 MLH3 MSH3 MSH5 MSH2 MSH4 MLH1

Column: gkm921.nxml--Unnamed_5
Caption: MutS homologs have been identified and designated as MSH1 (MutS Homolog 1) to MSH7 (**Table 1**)  Known and newly identified MutS and MutL homologsFungiMSH1MSH2MSH3MSH4MSH5MSH6MLH1MLH2MLH3MLH4 (PMS1)
Genes (8): MSH6 MLH3 MSH5 MSH2 PMS1 MSH4 MSH3 MLH1
